Gene lists read by software from the paper's tables and supplementary files (Rummagene). Names were converted to human gene symbols, whatever the organism studied; row order is not kept.

Genes (13): GJD2 KAT2B GABRA5 SNW1 CIRBP CHRDL1 GZMB NPM3 POGZ ELAC1 PPP1R3A PAQR7 KIF1C
Column: v1.xml-Table_1-Gene_Symbol

Paper: PMC6267980
